Paper: PMC10786885
Source: Rummagene, which extracts columns of genes from supplementary tables. Genes are given as human symbols even where the study used another organism, and not in the table's order.

Column: 41467_2024_Article_44755.nxml--Unnamed_0
Caption: To identify additional genes underlying growth or selumetinib responses in NF**1**  Enrichment or depletion of select sgRNAs targeting tumor suppressors, the Ras pathway, the cell cycle, or cell differentiation from genome-wide CRISPRi screens of NF1-mutant, PRC2-intact neurofibroma cellssgRNATP53NF2RASA2SPRY2KRASBRAFRAF1PAK2RB1CDKN1ARNF167CCNE1CCND3CDC14BCDH2KDM1B
Genes (16): BRAF CCND3 CCNE1 CDC14B CDH2 CDKN1A KDM1B KRAS NF2 PAK2 RAF1 RASA2 RB1 RNF167 SPRY2 TP53

Column: 41467_2024_44755_MOESM4_ESM.xlsx-Supplementary_Table_2-Unnamed_2
Caption: system tumors, but how this approach applies to peripheral nervous system tumors is incompletely understood**1**  Supplementary Data 1-11
Genes (102): ABTB3 ACOT11 ACTR8 ADAMTS20 ADGRV1 AGAP1 AKAP13 ANTXR2 APOB ARHGEF33 ATP11B BICDL2 BIRC5 BOD1 BOLL BRAF BRWD3 BUB1B CAPN14 CCDC40 CD36 CDC6 CDH23 CEACAM4 CFAP47 CPB2 CYB5R1 CYP4B1 DEPDC7 ECE2 EED EFHC1 EMC7 ERBB4 FCGBP FGFR2 FLNC FSIP2 FURIN GABBR2 GALNT2 GALNT5 GBP7 GEMIN5 GLA GPR179 GRM3 HMGXB3 HP INMT ITGA11 KCNH7 KMT2B KRT1 MAPK1 MDGA2 ME3 MED12 MROH2B NEDD4 NF1 NF2 NKX2-8 NMUR2 NTRK3 NUAK2 OR6C76 PCDHA1 PDE4DIP PITRM1 PLXNA4 POLA1 PPARA PRKDC PTH2 RELN RPL34 RYR2 SEL1L3 SEMA4D SLC26A8 SLC2A9 SLITRK3 SMAD4 SMARCB1 SMPD3 SNRNP200 SPTBN5 SRP9 SUZ12 TERF1 TG TIAM1 TINAG TMEM89 TP53 TTPAL UQCRC2 WNK2 XRN2 ZBBX ZNF335

Column: 41467_2024_44755_MOESM6_ESM.xlsx-Ed_Fig3b-ED_Fig_3b
Caption: Source Data
Genes (1265): A2ML1 ABCA10 ABCA13 ABCA6 ABCA8 ABCB1 ABCB5 ABCC10 ABCC5 ABCG2 ABRA ABRACL ABTB3 ACKR1 ACKR2 ACP5 ACSL4 ACSM5 ACVR2B ADAM8 ADAMDEC1 ADAMTSL5 ADAT3 ADCY3 ADCY6 ADCY9 ADCYAP1 ADGRB1 ADGRB3 ADGRG3 ADH1A ADH1B ADNP ADRA1D ADTRP AEBP1 AFAP1L2 AFDN AGFG1 AGK AGPAT5 AJAP1 AK8 AKAP19 AKAP5 AKR1B15 AKR1C1 AKR1C2 AKT1 ALDH1A2 ALG3 ALK ALLC AMD1 AMOTL1 AMPH ANGPTL7 ANK1 ANKLE1 ANKRD11 ANKRD37 ANKS1A ANO4 ANO9 ANPEP ANXA9 AP5Z1 APCDD1 APOD AQP9 AREG ARHGAP19 ARHGAP20 ARHGAP23 ARHGAP42 ARHGEF11 ARHGEF25 ARID4A ARK2C ARL4A ARL5B ARMC6 ARRDC1 ART3 ART4 ASAP2 ASIP ASL ATF4 ATMIN ATOX1 ATP13A1 ATP1A2 ATP2B4 ATP5MF ATP6V0B ATP6V1F ATP6V1G2 ATP7B AVL9 AXIN1 AZGP1 B3GALT6 B4GALT2 B4GALT3 BAZ1A BCHE BCL2L14 BCL3 BCR BGLAP BGN BHLHE41 BICRAL BIRC7 BLTP1 BMP3 BMP8B BMX BOD1L1 BORCS5 BPI BPIFB1 BRD1 BTBD2 BTBD6 BYSL C10orf90 C11orf87 C12orf56 C1QL3 C21orf58 C2CD4B C2CD4D C5 C6orf118 C9orf72 CAB39L CACFD1 CACNG5 CALML3 CALML5 CAMK2B CAMK2N1 CANT1 CAP2 CAPN3 CARHSP1 CARM1 CASP12 CASP14 CASP3 CATSPER1 CBFB CBLN4 CBX7 CBY2 CCDC126 CCDC127 CCDC138 CCDC141 CCDC178 CCDC184 CCDC186 CCDC39 CCDC40 CCDC91 CCIN CCL17 CCL18 CCL3 CCL3L1 CCL3L3 CCL4 CCL4L1 CCL7 CCM2L CCNB1IP1 CCNE1 CCNP CCNY CCT5 CD1A CD24 CD72 CD80 CD81 CDC25A CDC7 CDH2 CDIPT CDK15 CDK19 CDK2AP1 CDKN1B CEBPA CELSR1 CENPB CEP85L CERT1 CFAP52 CGNL1 CHAC2 CHD6 CHEK1 CHPT1 CHRM1 CHRNA5 CHRNA9 CHST11 CHST15 CHTF18 CISD2 CITED1 CLDN1 CLDN3 CLEC14A CLEC3B CLEC4C CLEC9A CLIC5 CMYA5 CNGB3 CNNM1 CNNM3 CNTN6 COL10A1 COL11A1 COL11A2 COL13A1 COL18A1 COL20A1 COL23A1 COL6A5 COLQ COPE CPNE7 CPSF3 CPVL CR1L CRCT1 CRLF1 CSF2RB CSMD1 CSNK1G1 CSNK2A2 CSPG4 CSRP2 CST6 CTBP1 CTDSPL CTF1 CTHRC1 CTNNAL1 CTSB CUTA CXCL5 CYP2E1 CYP4B1 CYP4F12 DAAM2 DAG1 DAPK2 DAPL1 DARS2 DBN1 DCAF13 DCDC2C DDA1 DDX52 DEFA1 DEFA1B DEFA3 DEGS2 DENND2D DENND5A DGKG DHX30 DHX34 DIPK2B DIRAS3 DKK3 DLEC1 DLEU7 DMD DNAH2 DNAI4 DNAJB2 DNAJC22 DNAJC30 DOCK1 DONSON DOP1B DPY19L1 DPYS DRP2 DSC1 DSG1 DTX1 DUSP4 DUSP5 DVL1 DYNLT5 E2F5 EBF2 EBLN1 EBP EDNRB EEIG2 EFHD1 EFHD2 EFNA4 EFNB1 EFNB2 EFTUD2 EHMT2 EID1 EIF1AD EIF2AK1 EIF4E2 EIF6 ELK4 ELL2 ELOVL2 ELOVL7 ENPP6 ENTPD2 ENTREP3 EOGT EP300 EPPK1 EPS8L1 EPYC ERFE ERI1 ERRFI1 ESAM ETV3 EVC EVI5L EXOSC6 EZH1 F8 F8A2 FAAH2 FAAP100 FABP1 FAF1 FAM131B FAM162B FAM174B FAM180B FAM181B FAM222A FAM43B FAM78B FAM81B FAP FAT4 FBLN5 FBXL14 FBXL19 FBXO22 FBXO39 FBXO45 FCRL3 FCRL5 FEN1 FGD4 FGD6 FGF9 FGL2 FHDC1 FHL5 FKBP11 FLAD1 FLG2 FLVCR2 FMR1 FNBP1 FNDC3A FNIP2 FNTB FOCAD FOXC2 FOXD1 FOXD2 FOXJ1 FOXL1 FOXO1 FOXO6 FOXS1 FPR2 FURIN FUT7 FZD5 GAB1 GAB2 GAB4 GABBR2 GABRB1 GABRG1 GAL3ST1 GALE GALNT3 GALNT6 GALR2 GAP43 GAREM1 GCG GDF10 GDPD5 GFRA3 GGH GINS4 GIT1 GJA4 GJB3 GJC3 GLB1 GLDN GNA11 GNA12 GNAS GNB1 GNB3 GNLY GOLM1 GOSR2 GP1BA GP9 GPAT2 GPC2 GPIHBP1 GPR146 GPR153 GPR161 GPR162 GPR26 GPR3 GPR84 GPRC5A GRAMD1A GREM2 GRIA2 GRK2 GRM8 GSC GSN GSS GSTM3 GTF2E2 GTF3C2 GUCA1A GYS2 H4C9 HAGHL HAPLN2 HAUS7 HBD HECA HERC1 HES2 HES5 HGF HIC2 HIF1A HIGD1B HLA-DQA2 HMOX1 HNRNPUL2 HS6ST1 HSPA4L HSPD1 HTRA1 HTRA3 ICAM4 ICAM5 IDNK IER5L IFI30 IGFBP6 IGFL2 IGIP IGLL5 IGSF1 IKBKG IL13RA2 IL1RN IL20RB IL21R IL22RA1 IL3RA IMPDH1 INHBA INHBB INPP5A INPP5F INTS1 INTS5 IPO4 IRS4 IRX3 ISG20L2 ITGA5 ITGB5 ITIH5 ITIH6 JADE2 JCHAIN JDP2 KANK1 KAT2A KAT2B KCNA2 KCNAB1 KCNB1 KCNB2 KCNG3 KCNH5 KCNJ15 KCNJ6 KCNK12 KCNMB4 KCTD9 KERA KHDC1L KHDRBS3 KIAA0930 KIAA2013 KIF13A KIF26B KIF5C KLF13 KLF2 KLF5 KLF9 KLK11 KLK13 KLK14 KLK5 KLK6 KLK7 KLK8 KLLN KLRG2 KPLCE KPRP KRCC1 KRT14 KRT18 KRT2 KRT25 KRT31 KRT32 KRT33A KRT33B KRT34 KRT35 KRT38 KRT75 KRT8 KRT81 KRT83 KRT85 KRT86 KRTAP1-1 KRTAP1-3 KRTAP17-1 KRTAP19-3 KRTAP19-5 KRTAP2-3 KRTAP3-1 KRTAP3-2 KRTAP3-3 KRTAP4-1 KRTAP4-11 KRTAP4-12 KRTAP4-2 KRTAP4-3 KRTAP4-4 KRTAP4-5 KRTAP4-9 KRTAP9-2 KRTAP9-4 KRTAP9-7 KRTAP9-8 KRTAP9-9 KRTDAP L1TD1 LARGE1 LCE1B LCE1C LCE2B LDHA LGALSL LGI1 LHCGR LHFPL1 LHFPL6 LIF LIG1 LILRB2 LIMD1 LINGO1 LIPT1 LITAF LLGL2 LMBR1 LMO3 LMTK1 LOC730098 LOXL2 LPL LRP3 LRRC15 LRRC26 LRRC34 LRRC38 LRRC45 LRRC52 LRRC8B LRRN4CL LRRTM1 LRWD1 LSM7 LY6G6C LYPD6B LYPLA2 LYZ LZTS1 MAGEA3 MAGEA6 MAGEA9 MAGEA9B MAN1A2 MAN1C1 MAP3K1 MAP3K6 MARCO MARF1 MARVELD1 MATCAP1 MB21D2 MBD2 MBOAT1 MBOAT7 MBP MCM10 MCOLN2 MDFI MEI1 MEMO1 MEN1 METRNL MEX3C MFSD2A MGAT5 MIF MIS18A MIXL1 MMP11 MMP12 MMP13 MMP17 MMP3 MMP9 MMRN2 MOBP MOCS1 MOSPD3 MPPED1 MPRIP MRAS MRPL4 MRPL50 MRPS12 MT1G MTCL2 MTMR4 MTSS1 MTSS2 MTX1 MUC15 MUC5B MUCL1 MXI1 MXRA7 MYB MYBL1 MYBPHL MYCBP2 MYH13 MYL2 MYLK2 MYO19 MYOC MYOZ3 NAA40 NAALADL2 NABP1 NADSYN1 NAMPT NANP NANS NAP1L2 NARF NBEAL1 NBEAL2 NCAM1 NCAPG NCK2 NCOR2 NDOR1 NECTIN4 NEFH NEGR1 NETO2 NEURL1B NEUROG2 NFE2L2 NFKB1 NGFR NHLRC2 NHS NIM1K NINL NKPD1 NKX3-2 NMU NMUR2 NONO NOP10 NPAS1 NR1H3 NR2F2 NRARP NRAS NRK NRTN NRXN3 NSF NSUN7 NTMT2 NTN1 NTSR1 NUAK2 NUMBL NUP205 NXPH2 NXPH3 OIT3 OLFM4 OMD OPRK1 OPTC OSBPL1A OTUB1 OTUD1 OTUD7A OTUD7B P2RX3 P2RY14 P3H4 P4HA3 PABPC3 PACC1 PACRG PACS2 PAFAH1B3 PAICS PALM2AKAP2 PAMR1 PAQR6 PASK PATZ1 PCDH17 PCDH8 PCDHA13 PCDHA6 PCDHGA2 PCDHGA3 PCNA PCNX4 PCTP PDCD6 PDE6G PDGFA PDHX PDLIM3 PDSS1 PDXP PDZRN3 PEAK1 PEAR1 PEBP4 PEX14 PF4 PFAS PHC2 PHETA1 PHF10 PHF2 PHF23 PHLDA3 PHLDB1 PHTF1 PI16 PI3 PIDD1 PIGN PIK3C2G PIK3CA PIK3R2 PIP4K2B PKN1 PLAU PLAUR PLEC PLEK2 PLEKHA2 PLEKHA4 PLEKHJ1 PLEKHM2 PLGLB2 PLK5 PLOD2 PLPP3 PLPPR4 PLSCR4 PLVAP PMEPA1 PMP22 PMS2 PNO1 PNOC PNPLA1 POLD1 POLH POLR1C POLR2H POLR2L POR POTEE POU3F1 PPBP PPFIBP1 PPIAL4A PPIAL4C PPIF PPP1R12B PPP1R12C PPP1R13L PPP1R1A PPP1R1C PPP2R1B PPP2R2B PRAMEF12 PRAMEF4 PRAP1 PRELP PRIMA1 PRKACA PROC PROS1 PROSER2 PRR16 PRR36 PRRC2A PRSS12 PRX PSAPL1 PSMB2 PSORS1C2 PTCH1 PTCH2 PTGDS PTGS2 PTK7 PTP4A2 PTPN13 PTPN22 PTPN9 PTPRB PTPRZ1 PTRHD1 PURA PXYLP1 QKI R3HDM4 RAB11FIP2 RAB11FIP3 RAB12 RAB27A RAB30 RAB3C RAB3GAP1 RAB40B RABGAP1L RAC2 RAD18 RANBP9 RAP2A RAPGEF1 RASSF2 RASSF8 RBFOX3 RBM43 RBMS3 RCC1 RCE1 RELN RFNG RFPL4A RGL1 RGPD2 RGS6 RHOQ RILPL1 RIPK4 RMI1 RMND5A RNF103 RNF122 RNF157 RNF169 RNF187 RNF19B RNPEPL1 ROBO1 ROBO4 RPA3 RPE65 RPL36 RPLP2 RPP40 RPS15 RPS6KA3 RPS6KB2 RRP1 RRP12 RTL8C RUFY4 RUNDC3B RXRA RXRG RYK S100A12 S100A7 S100A8 S100A9 S100P SAC3D1 SAMD12 SANBR SAPCD1 SASH1 SBNO2 SCD5 SCG2 SCN1A SCN2A SCN7A SCO2 SCUBE1 SDC3 SDS SEC61G SEC63 SECISBP2L SEL1L3 SELENON SELENOO SEMA3F SEMA3G SEMA4A SEMA4D SEMA4F SERPINA12 SERPINA3 SERPINB13 SERPINB5 SERPINE1 SF3B4 SFRP5 SGIP1 SGSH SH3PXD2A SH3PXD2B SHISA4 SHISA6 SHISA9 SHISAL2A SIGLEC15 SIMC1 SKI SKIC2 SLAMF8 SLAMF9 SLBP SLC12A1 SLC12A7 SLC12A9 SLC15A4 SLC19A1 SLC1A7 SLC22A16 SLC22A3 SLC25A10 SLC25A13 SLC25A22 SLC25A39 SLC26A4 SLC26A5 SLC2A1 SLC31A1 SLC34A2 SLC37A1 SLC37A3 SLC38A6 SLC38A7 SLC38A9 SLC39A2 SLC39A4 SLC45A3 SLC46A2 SLC4A10 SLC4A11 SLC51B SLC5A6 SLC6A1 SLC71A2 SLCO1C1 SLITRK1 SLK SLURP1 SMARCA2 SMARCA4 SMIM10 SMURF2 SNAPC1 SNRPB SNRPC SNTB2 SNX22 SNX31 SNX32 SOD3 SORCS2 SORD SOS2 SOWAHC SOX18 SP6 SPAG4 SPATA22 SPINDOC SPINK6 SPINT1 SPIRE1 SPIRE2 SPNS2 SPON1 SPRR1A SPRR1B SPRR2E SPRR4 SPTBN2 SRPK1 SRSF7 SSPN ST6GALNAC3 ST6GALNAC6 ST8SIA1 STARD10 STC2 STEAP1 STK11 STK24 STK36 SUGCT SULF1 SULT1A2 SULT2B1 SUPT6H SUV39H2 SYCE1L SYCP3 SYNE4 SYNM SYT15 SYTL1 SYTL2 SYTL3 TAC4 TADA2B TAF15 TAF6 TAF7L TAGAP TAMALIN TAP1 TBC1D12 TBCD TBX2 TCEAL1 TCF7 TCFL5 TCIRG1 TDP1 TEKT5 TENM2 TESMIN TEX14 TGM1 THEM5 THOP1 THRB THY1 TIMCC TIMM50 TIMM8A TINAGL1 TJP1 TLE2 TLN2 TM4SF18 TMC6 TMEM130 TMEM132B TMEM158 TMEM165 TMEM171 TMEM238 TMEM272 TMEM273 TMEM88 TMSB15A TNFRSF10B TNFRSF12A TNFRSF9 TNFSF4 TNNC1 TNRC6B TNS1 TNS3 TNXB TOGARAM2 TOR2A TP53 TPBGL TPD52L1 TPGS2 TRABD TRABD2B TRAF1 TRAPPC1 TRAPPC5 TRAPPC9 TREH TREML4 TRIM28 TRIM43 TRIM43B TRIM49 TRIM49C TRIP13 TRNP1 TRNT1 TRPC4AP TRPM3 TRPV4 TSLP TSPAN11 TSPAN12 TSPAN9 TSPYL2 TSR2 TTK TTYH3 TUBA1C TUBB1 TUBB3 TUNAR TUT7 TXNDC15 UBE2E1 UHRF1 ULBP2 UNC79 UNC80 UNC93A URB2 URI1 USB1 USHBP1 USP17L15 USP25 USP54 USP7 UXS1 VASH2 VAT1L VDR VEGFB VEPH1 VIT VNN1 VPS33B VSTM4 VWA2 VWA3B VWA5B2 VWF WASF2 WDR18 WDR4 WDR64 WDR76 WFDC1 WFDC2 WHAMM WIPI2 WNT6 WNT7B WSCD2 WTIP WWC3 XAGE1B XG XKR5 XKR7 XKR8 XYLT1 YTHDC2 YWHAZ ZBTB14 ZBTB47 ZCCHC24 ZDHHC12 ZDHHC13 ZFHX3 ZFHX4 ZFPM1 ZFTRAF1 ZMYND19 ZNF112 ZNF121 ZNF185 ZNF195 ZNF267 ZNF366 ZNF488 ZNF512B ZNF575 ZNF681 ZNF714 ZNF835 ZNF878 ZNF92 ZNRF2 ZNRF3 ZP3 ZSCAN20 ZSWIM4

Column: 41467_2024_44755_MOESM6_ESM.xlsx-ED_Fig4d-ED_Fig4d
Caption: Source Data
Genes (10): C12orf57 C2 C3 C4A C5 C6 C7 C9 PLAC8 SUPT20H

Column: 41467_2024_44755_MOESM6_ESM.xlsx-ED_Fig5b-ED_Fig_5b
Caption: Source Data
Genes (817): A2M ABCA6 ABCA7 ABCA8 ABCB9 ABCC2 ABCF2 ABLIM2 ABTB3 ACAN ACCS ACSL3 ACSL5 ACTL8 ADAM28 ADAMTS14 ADAMTS15 ADAMTS7 ADAMTSL3 ADAP1 ADAP2 ADCY3 ADGRE1 ADGRF5 ADGRL2 ADGRL3 ADRA1D ADRB2 AEBP1 AEN AGMO AGT AKR1C3 ALAS1 ALDH1A1 AMY2B ANKEF1 ANKLE1 ANKRD10 ANKRD30A ANKRD37 ANO1 ANOS1 ANXA8 ANXA8L1 AOC1 APLF APOD ARHGAP30 ARHGAP36 ARID5A ARPC1A ARSL ASAP3 ASB6 ASPA ASS1 ATP10B ATP1A2 AZGP1 B4GALNT1 BAIAP2 BAIAP2L2 BARX1 BBC3 BBOX1 BCAR1 BCAS4 BEX4 BHLHA15 BIN3 BMP2 BNC1 BRINP1 BRSK1 BST2 BTBD19 BTG2 BTN3A1 BTN3A2 C10orf90 C11orf71 C1QTNF6 C1R C1RL C2 C3AR1 CA11 CADPS CADPS2 CALN1 CAPS CARMIL2 CCDC146 CCDC8 CCDC86 CCDC9 CCM2 CCN2 CCND1 CCND3 CD163L1 CD2AP CD53 CD74 CD82 CD9 CDCP1 CDH19 CDH6 CDIP1 CEP20 CES4A CFAP44 CFAP58 CHAC1 CHDH CHL1 CHMP4C CHRM2 CHST8 CILP2 CIMAP1B CLCA2 CLDN1 CLHC1 CLIC3 CLK1 CNOT6L CNPY3 CNTN5 COL19A1 COL28A1 COL4A4 COL5A3 COL8A2 COLEC10 COMP COPS6 COQ10A COQ8A CPA3 CPEB1 CPT1C CPXM1 CREG1 CROCC2 CROT CSF2RA CSMD2 CTHRC1 CTSD CTSH CUBN CUL7 CXCL6 CXCL8 CYB5B CYBA CYP2D7 CYP2S1 CYP4F2 CYRIA CYTIP DAAM2 DBN1 DBP DCHS1 DDIT4 DDX60 DEF6 DENND3 DKK1 DLG1 DLL4 DMRTA2 DNAH9 DNAJA4 DNLZ DNM1 DRD1 DSC3 DTX3L DUSP2 DUSP6 EBF2 ECHDC3 ECM2 EFHC1 EFHD1 EFHD2 EFNA5 EFR3B EGF EGFL8 ELAVL2 ELFN1 ELN ENO3 EPCAM EPSTI1 ERBB3 ERG28 ESM1 ESX1 ETNK2 EVA1C EXOC3L1 EZHIP FABP4 FABP5 FABP7 FAHD2B FAM107B FAM13C FAM167B FAM174C FAM180A FAM221A FARSB FAT3 FBLIM1 FBLN2 FBXL13 FBXL14 FBXL17 FBXO43 FCGR2A FCRLA FER1L6 FES FEZ2 FGFBP3 FHOD1 FLT1 FLT4 FN3KRP FOS FOSB FOXD1 FOXE1 FOXF1 FOXG1 FOXR2 FPR1 FREM1 GAB1 GABBR2 GADD45G GAGE12C GAGE12E GAGE12G GAGE12H GAGE12I GAGE2A GAGE2B GAGE2C GAGE2D GAGE2E GAL GALNT6 GASK1B GATA2 GBP2 GCK GDF10 GDF15 GFAP GFPT2 GGT7 GLB1L3 GM2A GMCL1 GPAT2 GPATCH11 GPR146 GPR37 GPR39 GPR65 GPRC5A GPX3 GRIA3 GRIK2 GRM4 GSTM5 GXYLT2 H3C6 HAAO HACD4 HARS1 HAS1 HCAR1 HECTD2 HECW1 HERC6 HHEX HIF3A HIPK2 HKDC1 HLA-DMA HLA-DPA1 HLA-DRB1 HLA-DRB5 HMGCS1 HMX2 HOGA1 HOPX HOXA10 HOXA11 HOXA5 HOXA6 HOXA7 HOXB5 HOXC12 HOXD11 HOXD13 HSD17B14 HTRA3 HVCN1 ID1 ID2 IDI1 IER2 IFI16 IFI27 IFI30 IFI44 IFI44L IFI6 IFIH1 IFIT1 IFIT3 IFITM10 IFITM3 IFNLR1 IGDCC4 IGFBP5 IGFBP7 IGSF9 IKBKG IL13RA2 IL1RAP IL20RB IL24 IL3RA IL4R IMMP2L IMPDH1 INA ING4 INKA2 INSIG1 INSR IPMK IRAK3 IRF2 IRF7 IRF9 ISG15 ISL2 ISLR2 ISYNA1 ITGA10 ITGA2 ITIH3 ITIH6 ITM2B JMY JPT1 JUNB KANK1 KAT2B KCMF1 KCNE1 KCNF1 KCNMB1 KCTD8 KHDC4 KIF17 KIF5A KIFC3 KLC4 KLF10 KLK6 KLRC2 KLRC3 KMO KRABD2 KRT13 KRT19 KRTAP4-1 KRTCAP3 KY LAMP5 LAPTM5 LBX1 LCE2A LCTL LGI4 LGMN LGR4 LHX8 LMO7 LMTK1 LNP1 LOXL3 LPAR3 LRATD1 LRG1 LRRC59 LTB4R LTK LTO1 LY75 MAF MAGEA1 MAGEA10 MAGEA11 MAGEA2B MAGEA3 MAGEA6 MAGEB16 MAGEB2 MAGEC1 MAGEC3 MALL MAN2C1 MAP1LC3C MARCKSL1 MCAM MEGF6 MEIS1 MEOX2 MFAP4 MGAM MGAT4C MGMT MKRN2 MMP10 MMP2 MOG MOV10 MOV10L1 MPP4 MPV17L MPZ MRPL41 MSMO1 MST1 MUC12 MUC15 MX1 MYBPH MYEOV MYO10 MYO18B MYO1D MYO1E N4BP2L1 N4BP3 NAP1L3 NAPRT NDN NDUFAF1 NEB NEFH NFATC1 NFKB1 NGFR NIM1K NKAPL NKX2-4 NLRP2 NLRP5 NMB NPPC NR2C1 NRIP3 NRXN2 NTMT1 NTSR1 NXF2B NXN OAS1 OAS2 OAS3 OBSCN OCIAD2 ODC1 OLFML2B OMA1 OPN1SW OR2L13 ORAI3 OSGIN1 OTOGL OXCT2 P2RX6 P2RX7 PAFAH2 PAGE1 PALM3 PAQR5 PAQR6 PAQR8 PARP10 PARP12 PARP14 PARP9 PCDH1 PCDHA11 PCSK1N PDCD5 PDE4B PDGFRB PDZRN3 PENK PFKFB4 PHACTR2 PHEX PIM2 PIP5KL1 PITX1 PKIA PLA2G6 PLAAT4 PLAU PLAUR PLCE1 PLD1 PLD6 PLEK2 PLEKHB1 PLEKHG4B PLEKHS1 PLGRKT PLN PLXDC1 PLXNA2 PLXNA4 PLXNB3 PLXND1 PMM2 PNISR PNMA6A PNMA8A PNPLA4 PNRC1 POC1B POLI POP4 PPL PPP1R15A PPP1R3E PRDM1 PREX2 PRG4 PRKG2 PRMT6 PROB1 PROS1 PRPH2 PRRT2 PRRX2 PRSS3 PSD PSMB7 PSMB8 PSMB9 PSMD2 PSME1 PTBP2 PTDSS1 PTGDR2 PTPN22 PTRH1 PUDP PXYLP1 PYGL RAB38 RAB3D RAB42 RAI14 RALY RASGRF2 RASGRP3 RASIP1 RASL10B RASSF4 RBM47 RBP1 RCSD1 RFLNB RFPL4A RFTN2 RFX5 RGN RGS1 RGS2 RIPOR3 RNASEH1 RNASEL RND2 RNF207 ROBO4 ROS1 RPS28 RPS4Y2 RPS6KA4 RSRP1 RTF2 RTP4 RYK S100A1 S100B S1PR1 SACK1G SAMD15 SBSN SBSPON SCAND3 SCARA3 SCN1B SCRG1 SDF2L1 SDR39U1 SEC31B SECTM1 SEMA3A SEMA3B SEMA4G SERPINA5 SESN3 SFRP2 SGCD SH2D3C SH2D5 SH3BP5 SHC3 SHE SIPA1L3 SLC10A4 SLC12A7 SLC15A3 SLC16A3 SLC16A6 SLC18B1 SLC22A23 SLC26A1 SLC27A3 SLC2A12 SLC35F1 SLC44A1 SLC46A3 SLC5A10 SLC7A11 SLC7A14 SLC7A5 SLCO2A1 SMAD7 SMAGP SMIM1 SMIM43 SNAP25 SNN SNTB1 SNX8 SOBP SOX10 SOX11 SOX17 SOX9 SPACA6 SPATA6 SPATA9 SPG11 SPN SPTLC3 SRD5A1 SREBF1 SREBF2 SRGAP3 SRPX SRPX2 SRXN1 SSTR1 SSX1 ST3GAL1 STAT1 STAT2 STEAP1 STK11 STMN3 STYXL1 SULT1A1 SULT1A2 SUSD1 SUSD3 SYNDIG1 SYNPO2L TAF7L TAF8 TAFA5 TAGLN3 TATDN2 TBC1D3B TBC1D3C TBC1D3F TBC1D3H TBX3 TBX4 TBXAS1 TCF21 TCN1 TDRD1 TEX29 TFDP3 TFEC TFF2 TFR2 TGFB3 TGM2 THNSL2 TIMM17A TIRAP TLL1 TLR1 TLR3 TLR6 TLR7 TM6SF2 TMEM100 TMEM171 TMEM229B TMEM255B TMEM45A TMEM71 TMPRSS3 TMPRSS5 TNC TNFRSF25 TNFRSF6B TOX2 TP63 TPM3 TRANK1 TRHDE TRIP4 TRNP1 TRPA1 TRPV1 TSPAN12 TSPAN13 TSPY2 TSPY3 TSPY4 TSPY8 TSSK3 TTC4 TUBA1B TUBA1C TUBB2A TUBB2B TUBB4B TXNIP TXNRD1 UBD UCHL1 UCN ULBP1 ULBP2 UNC5B USP26 USP44 VCAM1 VCX VCX2 VCX3A VCY VCY1B VEGFA VWF WDR48 WFDC1 WLS WNK4 WNT16 WNT7B XAGE1B XAGE2 XKRX YPEL2 YPEL3 YPEL4 YWHAQ YWHAZ ZBTB44 ZFAND2A ZFP3 ZFP42 ZG16B ZIC5 ZNF235 ZNF292 ZNF320 ZNF33A ZNF33B ZNF469 ZNF518B ZNF652 ZNF668 ZNF669 ZNF695 ZNF701 ZNF804A ZP1 ZYG11A

Column: 41467_2024_44755_MOESM6_ESM.xlsx-ED_Fig5c-ED_Fig_5c
Caption: Source Data
Genes (212): ADAM23 ADAMTS7 ADD2 AFF3 ALDH1A2 AMTN ANKS6 APBA2 ARHGAP20 ARHGAP36 ARHGAP44 ATL1 BBC3 BCL11B BEX1 CACNA1A CACNG7 CADPS CALB2 CCND2 CD276 CD55 CDH8 CEBPA CECR2 CH25H CLDN1 CLIC6 COL6A6 CPXM2 CRACR2A CRLF1 CSF2RA DCLK1 DGKI DIO2 DKK1 DNAH9 DOCK3 DOK6 DPYSL5 DUSP22 EBF1 EBF2 EFHC1 EGFLAM ENO2 ENTREP1 ENTREP2 EPHB1 ESM1 EYA2 FAM131A FAM162B FER1L6 FFAR3 FLT1 FMO1 FOXF1 FREM1 FRG2 FXYD6 GAGE13 GAGE2E GALC GATA4 GRK3 HCK HHIP HLA-DRB1 IFNGR2 IGFL2 IGSF1 IL18R1 IRF8 ISG15 ITGA2 KALRN KCNMB1 KCNQ2 KIAA0232 KLHDC7B KRTAP7-1 KSR1 LAIR1 LAMA1 LDB2 LDLRAD4 LHX2 LIN28B LMO3 LPCAT2 LPL LPO LRP3 LRRC75B LSR LSS MACROH2A2 MAGEC1 MAGI3 MEF2C MEGF6 MPP7 MSX2 MYOCD MYPN NEO1 NFIA NHSL2 NMB NPY NR2C1 NREP NSG1 NTF3 NXN OLFM2 PABIR1 PAG1 PARM1 PARP11 PAX7 PBX1 PDE4B PDGFRL PFKFB4 PHGDH PIEZO2 PITPNM3 PLA2G5 PLCG2 PLCL2 PLXNA2 PLXND1 PPARG PPM1H PPP1R14C PPP2R2C PRKCB PTPRM RALGAPA1 RARRES2 RASSF2 REEP1 RELN RFPL4A ROR1 ROR2 RORA RPS6KA4 RTN1 S100B SCAND1 SCN4B SDK2 SEC11C SEMA6D SFRP2 SGCG SH3GL2 SHANK1 SIX2 SLC12A7 SLC16A9 SLC22A17 SLC24A3 SLC29A3 SLC38A4 SLC7A2 SLC8A3 SMPD3 SNAP91 SNCAIP SORCS2 SOX10 ST3GAL5 STMN2 SULF2 SVEP1 SYT7 TBX18 TBX5 TDO2 TEAD2 TMEM200A TMEM59L TMTC1 TNFRSF19 TNFSF15 TP53I11 TPBG TREM1 TRO TSPAN18 TSPAN7 TTC28 ULBP2 UNC5B VAT1L WARS1 XIRP2 XRCC4 ZFP42 ZNF141 ZNF253 ZNF280A ZNF280B ZNF423 ZNF704 ZNF737 ZNF772
